Gene lists read by software from the paper's tables and supplementary files (Rummagene). Names were converted to human gene symbols, whatever the organism studied; row order is not kept.

Genes (25): C1QTNF7 SCG2 CDKN1C AQP1 DIRAS2 EDN3 FGF18 KCNN2 NT5DC2 OSR2 CLN8 ALDH1A1 ARB2A HSD17B6 CHST6 EPHA3 RPL27A SNRPN IL17RD NFYA MRAP2 SOSTDC1 GPR37 NANOS1 AFF3
Column: pone.0034792.s008.pdf-0-Gene
Caption: more than 1.5-fold in TM cells phagocytically challenged to E. coli (Table S6 and **Table S7**)  List of the genes significantly downregulated (>2 fold, p<0.05) in HTM Cells phagocytically challenged to E. coli under oxidative stress conditions. Confluent cultures of HTM cells were grown for two weeks under oxidative 40% O2 atmosphere, and then phagocytically challenged to E. coli bioparticles. Changes in gene expression at day 3 post-phagocytic challenge were evaluated by gene array using Affymetrix Human Genome U133 Plus 2.0 chips, and analyzed by Genespring Software.(PDF)  Click here for additional data file

Genes (7): STEAP1 TNFSF11 MMP3 SLC39A8 RPL32 CXCL6 GALNT15
Column: pone.0034792.pdf-1-Unnamed_1

Genes (6): KCNN2 MMP3 KYNU MMP1 TNFSF11 DIO2
Column: pone.0034792.pdf-8-Gene

Genes (23): TNFSF11 PTGS1 ANXA10 CENPF MMP1 CCNB1 LRRTM2 AQP3 RAB27B STRIP2 CENPA DLGAP5 HERC5 KYNU MMP3 GALNT15 HMOX1 LAMC2 AQP11 IL13RA2 CDC25C DIO2 CD109
Column: pone.0034792.s009.pdf-0-Gene
Caption: (23 genes and 12 genes significantly up-regulated and down-regulated, respectively, more than 1.5 fold, **Table S8**)  List of the genes significantly upregulated (>2 fold, p<0.05) in HTM Cells phagocytically challenged to pigment under oxidative stress conditions. Confluent cultures of HTM cells were grown for two weeks under oxidative 40% O2 atmosphere, and then phagocytically challenged to pigment particles. Changes in gene expression at day 3 post-phagocytic challenge were evaluated by gene array using Affymetrix Human Genome U133 Plus 2.0 chips, and analyzed by Genespring Software.(PDF)  Click here for additional data file

Genes (31): CCL20 CXCL5 IL33 CXCL3 CMPK2 IFI44L MX1 RSAD2 ISG15 CCL7 OAS2 COXFA4L3 IL6 NFKBIZ IFIT1 MX2 IFI27 IFI6 CXCL11 CXCL2 IFIT3 SOD2 BST2 TNFAIP3 OAS1 CCL8 HERC6 CCL2 IFIH1 CXCL1 CTSS
Column: pone.0034792.s007.pdf-0-Gene
Caption: and down-regulated, respectively, more than 1.5-fold in TM cells phagocytically challenged to E. coli (**Table S6**)  List of the genes significantly upregulated (>2 fold, p<0.05) in HTM Cells phagocytically challenged to E. coli under oxidative stress conditions. Confluent cultures of HTM cells were grown for two weeks under oxidative 40% O2 atmosphere, and then phagocytically challenged to E. coli bioparticles. Changes in gene expression at day 3 post-phagocytic challenge were evaluated by gene array using Affymetrix Human Genome U133 Plus 2.0 chips, and analyzed by Genespring Software.(PDF)  Click here for additional data file

Genes (27): CXCL6 OAS3 SERPINB2 STEAP1 HSD11B1 MMP3 VCAM1 STC1 MYOCD TNFAIP6 EHF ICAM1 MMP12 CXCL10 XAF1 SAMHD1 C3 IRAK2 MAP3K8 CXCL8 TRPA1 TDO2 TFPI2 BDKRB1 SLC39A8 BIRC3 GCH1
Column: pone.0034792.s007.pdf-1-Gene

Genes (33): RIGI USP18 ESM1 TNFSF13B IRF7 STAT1 PTGS2 EREG IFI44 CH25H HERC5 LIF NDP KYNU TNFAIP2 TCIM AMPD3 NFKBIA IFI35 BMP2 DRAM1 NAMPT XAF1 IL11 MT1M DIO2 ZC3H12A ANGPTL1 CGNL1 CCL5 PLSCR1 IFIT2 TRIM14
Column: pone.0034792.s007.pdf-2-Gene

Genes (30): BCL2A1 PDPN NFE2L3 NFKB2 WTAP MAFF ABI3BP TNFSF11 GEM SLC11A2 CLDN1 PARP12 RIPOR3 EPSTI1 MMP1 NRCAM MEIS1 SAMD9 DNER IRAK3 PARP14 PSMB9 ZC3H12C IL32 SAMD9L IER3 IFITM1 RARRES1 TRIM14 MARCHF3
Column: pone.0034792.s007.pdf-3-Gene

Genes (28): SNCAIP PRDM1 MEDAG ELOVL7 VEGFC EIF2AK2 LYN BDKRB2 SORBS2 RCAN1 SLC16A3 ACSL5 MT1G GBP1 GPM6B LRRN3 CHI3L1 PELO MT1H PLA2G4C SLC15A3 OASL DTX3L RELB TYRP1 CASP1 UBE2L6 NR4A2
Column: pone.0034792.s007.pdf-4-Gene

Genes (25): TTK TFPI2 MMP1 IL33 GALNT15 HMMR SLC39A8 CENPA STEAP1 TNFSF11 STC1 NEK2 SOD2 KYNU CXADR SACK1D CCNB1 SPC25 GAS2L3 FOXQ1 MMP3 DLGAP5 DIO2 KIF20A CXCL6
Column: pone.0034792.s004.pdf-0-Gene
Caption: lesser biological response. Only 26 and 14 genes were found to be significantly up-regulated (**Table S3**)  List of genes significantly upregulated (>1.5 fold, p<0.05) in HTM Cells phagocytically challenged to pigment particles under physiological conditions. Confluent cultures of HTM cells were grown for two weeks under physiological 5% O2 atmosphere, and then phagocytically challenged to pigment particles. Changes in gene expression at day 3 post-phagocytic challenge were evaluated by gene array using Affymetrix Human Genome U133 Plus 2.0 chips, and analyzed by Genespring Software.(PDF)  Click here for additional data file

Genes (10): ARAP2 AQP1 TSPAN2 LAMP3 HSD17B6 FGFR3 ANKRD6 OXTR WFDC1 TSPAN18
Column: pone.0034792.s005.pdf-0-Gene
Caption: 26 and 14 genes were found to be significantly up-regulated (Table S3) and down-regulated (**Table S4**)  List of genes significantly downregulated (>1.5 fold, p<0.05) in HTM Cells phagocytically challenged to pigment particles under physiological conditions. Confluent cultures of HTM cells were grown for two weeks under physiological 5% O2 atmosphere, and then phagocytically challenged to pigment particles. Changes in gene expression at day 3 post-phagocytic challenge were evaluated by gene array using Affymetrix Human Genome U133 Plus 2.0 chips, and analyzed by Genespring Software.(PDF)  Click here for additional data file

Genes (32): CCL7 MMP12 IL33 CXCL10 CXCL2 HERC6 CCL8 EHF IFI6 MX2 CCL20 CXCL1 CXCL3 CMPK2 IFI27 MT1M CXCL8 OAS1 CXCL5 IFIT3 OAS2 CXCL11 BST2 COXFA4L3 MX1 IFI44L SLC39A8 IFIT1 IL6 RSAD2 ISG15 SOD2
Column: pone.0034792.s002.pdf-0-Gene
Caption: of the genes with differential expression greater than two is included as Supporting Information (**Table S1**)  List of the genes significantly upregulated (>2 fold, p<0.05) in HTM Cells phagocytically challenged to E. coli under physiological conditions. Confluent cultures of HTM cells were grown for two weeks under physiological 5% O2 atmosphere, and then phagocytically challenged to E. coli bioparticles. Changes in gene expression at day 3 post-phagocytic challenge were evaluated by gene array using Affymetrix Human Genome U133 Plus 2.0 chips, and analyzed by Genespring Software.(PDF)  Click here for additional data file

Genes (30): TNFSF10 OAS2 TRPA1 IFIH1 TNFAIP6 MAP3K8 MMP3 KYNU MEOX1 OAS3 STC1 BCL2A1 NFKBIZ STEAP2 BIRC3 C3 MYOCD TDO2 HSD11B1 TFPI2 CTSS TNFAIP3 CCL5 SERPINB2 SAMHD1 CLDN1 CCL2 TCIM ZC3H12A IL11
Column: pone.0034792.s002.pdf-1-Gene

Genes (32): RIGI DRAM1 IRF7 NAMPT ESM1 STEAP1 FBXO32 ICAM1 IGF1 GCH1 IFIT2 STAT1 DDX60 IL32 BDKRB1 ANGPTL1 ZP4 HERC5 LIF IRAK2 DNER TNFAIP2 TRIM14 PTGS2 XAF1 CXCL6 TNFSF13B MT1F NFE2L3 MMP1 VCAM1 ST3GAL6
Column: pone.0034792.s002.pdf-2-Gene

Genes (28): ERAP2 C1QTNF1 HECW2 CLEC2B PANX1 EGLN3 PHLDA1 TLR1 DTNA SRGN EGR2 OLR1 GJD3 RASGRP1 FAM20A LMCD1 PARP9 GPRC5B MAN1A1 FGF10 LPL GPM6B CXCL16 TRIM69 APOBEC3G SLC22A23 DTX3L PF4V1
Column: pone.0034792.s002.pdf-6-Gene

Genes (10): C8orf34 LZTS1 SHLD2 ACTA2 KRTAP1-5 KCNN2 OXTR FLT1 RASGRP1 SSTR1
Column: pone.0034792.s010.pdf-0-Gene
Caption: 12 genes significantly up-regulated and down-regulated, respectively, more than 1.5 fold, Table S8 and **Table S9**  List of the genes significantly downregulated (>2 fold, p<0.05) in HTM Cells phagocytically challenged to pigment under oxidative stress conditions. Confluent cultures of HTM cells were grown for two weeks under oxidative 40% O2 atmosphere, and then phagocytically challenged to pigment particles. Changes in gene expression at day 3 post-phagocytic challenge were evaluated by gene array using Affymetrix Human Genome U133 Plus 2.0 chips, and analyzed by Genespring Software.(PDF)  Click here for additional data file

Genes (7): SYNPO2 TMCC3 KCNN2 RBP1 FAM149A BCL11A COL8A2
Column: pone.0034792.s003.pdf-1-Gene
Caption: genes with differential expression greater than two is included as Supporting Information (Table S1, **Table S2**)  List of the genes significantly downregulated (>2 fold, p<0.05) in HTM Cells phagocytically challenged to E. coli under physiological conditions. Confluent cultures of HTM cells were grown for two weeks under physiological 5% O2 atmosphere, and then phagocytically challenged to E. coli bioparticles. Changes in gene expression at day 3 post-phagocytic challenge were evaluated by gene array using Affymetrix Human Genome U133 Plus 2.0 chips, and analyzed by Genespring Software.(PDF)  Click here for additional data file

Paper: PMC3329506
